Paper: PMC6117385
Source: Rummagene, which extracts columns of genes from supplementary tables. Genes are given as human symbols even where the study used another organism, and not in the table's order.

Column: fchem-06-00350.nxml--Cluster_ID
Caption: IFFP as described above; an overview on the outcome is provided in Tables 5, **6**  Interaction force fingerprint for simulations with k < 100C11C14C15C18C21C22C23C25C29C30C32
Genes (6): BBS9, CKLF, NUCLEOLIN, PLAC8, POLR3H, TBL1XR1
